Paper: PMC5027636
Gene lists read by software from the paper's tables and supplementary files (Rummagene). Names were converted to human gene symbols, whatever the organism studied; row order is not kept.

Column: 13059_2016_1045_MOESM1_ESM.xlsx-Table_S1_-_Protein_Assays-Gene_Symbol
Genes (38): TP53, CAV1, GLI3, TRADD, HSPB1, MIF, SOD1, GPNMB, XIAP, CASP8, BIRC5, CCNB2, MEF2C, CDH1, CDKN1B, GRB2, CCNE1, FADD, MKI67, FAS, TNFRSF10B, IGF1R, PLAU, MET, ICAM1, EIF4EBP1, IL6R, HIF1A, NOTCH1, NPM1, EIF4B, APC, CSF3R, AXIN1, MGMT, PXN, IGFBP3, HMOX1

Column: 13059_2016_1045_MOESM1_ESM.xlsx-Table_S2_-_Recombinant_Proteins-Gene_Symbol
Genes (25): GLI3, SOD1, CSF3R, ICAM1, CCNE1, IGFBP3, EIF4B, PLAU, MET, IGF1R, NPM1, HSPB1, MKI67, TP53, GPNMB, TNFRSF10B, FAS, CDKN1B, XIAP, BIRC5, HMOX1, MIF, CDH1, CASP8, AXIN1

Column: 13059_2016_1045_MOESM1_ESM.xlsx-Table_S6_-_RNA_Assays-Gene_symbol
Genes (90): FOXO3, ABL1, ERBB4, XIAP, SIRT1, MET, FOXM1, EGR1, JAK2, CHUK, PXN, CDKN1B, SMAD4, IKBKG, ACTB, HMOX1, MYC, BMI1, MGMT, EIF4EBP1, CASP8, ICAM1, ITGB1, CDH1, CAV1, CD44, CD40, MEF2C, B2M, RUNX2, AKT1, NFKB1, GLI3, ERBB2, RPLP0, PIK3R3, ESR1, MTOR, PTEN, TP53, NFKBIA, NPM1, PLAU, EIF4B, PPARG, FOXO1, KRAS, IKBKB, EGFR, GRB2, IGFBP3, ATM, RPL13A, STAT1, AXIN1, EP300, BRCA1, MAPK14, IL6R, TNFRSF10B, E2F1, SOD1, TP73, APC, PRKCE, JUN, VHL, BIRC5, MIF, FAS, NOTCH1, STAT3, HRAS, GAPDH, HIF1A, CCNB2, FADD, SMAD7, CCNE1, RAF1, HDAC1, MKI67, CSF3R, SRC, SP1, TRADD, IGF1R, RB1, RELA, MAPK7
